Paper: PMC12579238 (part 1 of 2)
Gene lists read by software from the paper's tables and supplementary files (Rummagene). Names were converted to human gene symbols, whatever the organism studied; row order is not kept.

Column: 41419_2025_Article_8063.nxml-Table_2-Name
Genes (15): PENK, SOCS2, CLU, KRT19, MGP, TOX2, EFEMP1, CHCHD2, GLRX, C1R, IGFBP3, CRABP1, SOX15, CST1, SBF2

Column: 41419_2025_Article_8063.nxml-Table_3-Name
Genes (24): FABP3, IGF2, COL1A1, TPM1, ACTA2, SERPINH1, COL3A1, PCSK7, COL4A2, COXFA4L2, SCRG1, NGF, CRIP1, LRRC32, IFITM2, S100A4, EDNRA, PPP1R14A, IGFBP7, NNMT, RPS4Y1, MFAP4, ASNS, COL4A1

Column: 41419_2025_8063_MOESM6_ESM.xlsx-Proteome_BD_vs_Cont-Gene
Genes (756): GLG1, MBOAT7, ADD1, SLC12A2, MVD, DIP2B, GSK3B, MTIF2, EIF2S3, CEP250, ARPC2, FAM3C, PSMD6, LRPAP1, YWHAB, CAST, SCLT1, DNPEP, NAPG, NSFL1C, SGTA, PSME1, STRA6, PITPNB, HSD17B12, OGDH, EXTL3, MEAK7, PLXNB2, GRHPR, MYH9, HEATR6, ARIH1, ZFYVE16, ADD3, COL4A2, TMED9, PLEC, MYH10, XPNPEP1, KIF1A, FAF2, RNH1, ACLY, ATRX, TBC1D13, VCL, MAP2K1, ABHD10, PRKAR1A, DENR, TAX1BP3, CNDP2, ILK, KIFC3, EXOC6B, FARP1, TREML2, FERMT2, HDGFL2, CKAP2, EPS8, TRIO, ARHGDIA, GNL1, AGFG1, AGGF1, RNF213, LDLR, POFUT1, IKBIP, POR, ACTN1, REEP5, COXFA4, AK3, PDCD10, ATAD2B, BLVRB, WDCP, MIEN1, ASMTL, POFUT4, SLC25A1, PRSS3, CCDC50, HADHA, KPNA1, PLIN3, SIRPA, ESYT1, SND1, AP1M1, PPFIBP1, EHD4, AP3D1, LIMS1, FNDC3B, SLC9A6, CDC37, PYCR1, NOP9, CD81, REDIC1, FSCN1, ATP13A1, TXNDC9, PDXDC1, AP2A1, CFAP20, RMDN3, SLC25A3, NIBAN2, PSMB3, USP9X, VPS29, GPX8, SRP72, MTAP, SPTBN1, HMOX2, PKD2, DDX1, ABR, IQGAP2, POLE3, DGKZ, AFF4, MYO1E, LRATD2, PITPNA, CDC42EP1, AP2M1, COX7A2, PDE12, TMEM214, AAK1, ARPC1A, CC2D1B, VAPB, MINPP1, LAMA4, SRP68, STK11IP, LSM14A, NPAT, DYNC1H1, GCAT, TTK, MAP3K20, PDHB, HOMER3, PAXIP1, POLR1G, CORO1A, CYCS, PSMD11, ACSL1, YAP1, KRT71, RCN2, TRIOBP, TMX3, DNM2, RILPL1, SPECC1L, RABEP2, DIABLO, MOB1B, ACOT9, PCF11, ACTBL2, LMNB2, WASHC2A, EEA1, GDI2, DCTN2, NIPSNAP2, CKAP5, UAP1, GAPVD1, TMEM167A, VAC14, PDPK1, RPL30, CAPN5, KPNA6, RALY, TRIM56, MRPL2, RP2, ARPC3, PPP2R5D, PDE4DIP, ARMCX2, TRAPPC11, SMAD4, DCTN3, ROCK2, CHMP6, YWHAH, EXOC8, SFXN1, COPS4, RNF214, CTNNB1, LAMP1, ARL6IP1, FOXP1, QSER1, WASHC5, PDXK, MAGED1, GOLGA3, APPL1, UBFD1, RDH11, POGLUT2, FLOT2, PTMS, ACAP2, ACSS2, SPAG9, DCLK2, RPL37A, STAT6, BCAT1, ARFGEF2, BCAP31, BCL9L, GBF1, CDV3, ATOX1, UNC45A, EPHB2, MTCL1, PTRH2, REPS1, TXN, SPCS2, ASAP1, MMP14, YKT6, PAWR, SVIP, ZZEF1, VPS18, BZW1, UFD1, TBCA, CEP170, BRK1, AMPD2, PIP4K2B, PACS1, CYP20A1, UBE2V2, ASPSCR1, KIFAP3, SEC62, OTUB1, PTPN23, HK3, CD47, UBE2V1, KDSR, EPS15L1, AAMDC, GPHRB, MNAT1, DNAJB11, ARFIP2, NCKAP1, AKAP9, MAN2A1, EMC1, TBCB, DLST, PPP1R12C, WDR37, KRT14, KPNA4, GMFB, PRSS1, STK10, FREM2, EDC4, KLC1, MOB4, RAC1, CAND1, DYNLT1, TPM1, RRBP1, PHLDB1, LRCH3, PCNT, MT-ATP6, NUCB1, GIGYF1, OXSR1, GNE, DCTN1, DHX33, IGFBP2, CUL4B, SEC22B, PEPD, DHRS7, PAPSS2, PBX2, GALNT1, IFITM1, ARHGAP29, PALM2AKAP2, NUBP1, SKIC2, APP, GDI1, LAMB1, RSU1, CBFB, PBXIP1, GSK3A, DMD, ADAM17, RPL18A, RASSF8, RHOT1, TUBGCP6, ATP1B1, COG8, NEMF, SH3PXD2B, KPNA3, TTC28, PEAK1, AHNAK, NUP88, GSTO1, DCTN4, VPS35, ARHGEF1, TBCE, OSBP, PSMD12, ACTR2, RASA1, TRIP6, SH3BP1, GORAB, VPS13C, KLC4, COL6A3, TSG101, MTDH, TPM2, TFG, ANKRD50, G6PD, RCN3, RABEP1, SLAIN2, PSMD7, CUX1, NAB2, GSTM3, ADH5, ACAA1, RTKN, DOCK1, CADM4, PARVA, MTCH1, GYG1, ARFGEF1, CLINT1, YWHAG, PGLS, WASF1, ANXA6, RAB11B, TPM4, MVK, CSNK2A2, PPM1B, COPZ1, SPTAN1, UBE3A, SNX6, SQLE, ISY1, CNOT8, RBP1, ESYT2, PSMA7, XRN1, ACTN2, COASY, ARHGAP23, C1orf122, ABCB10, TANC1, KIF13B, GPX4, ARPC5L, SEC24A, TMEM43, MALT1, MAP4K5, PSMD5, SPNS1, ZNRD2, DYNC2H1, UTRN, CYB5R3, IDI1, SNX30, ZNF24, NFKB1, TRIP11, ATP6V1A, TRIP10, ANO10, PCYT1A, CD276, DNAJC3, TP53I3, PI4KA, BCAR1, PSMA6, GNB2, DST, HIP1R, KIRREL1, PGM2, P3H3, TOM1, TCF25, SWAP70, MRPL20, MMUT, EPPK1, KRT1, RPN2, PSMB6, ATP2B1, VASN, HYI, SUDS3, TP53I11, FKBP1A, DNAJC1, TOMM6, DCAF13, TMEM11, AFAP1, HOOK3, CAMLG, GOSR2, FZD2, TLE5, GSS, PDZD8, KPNA5, CDH2, CARMIL1, FSD1, COMMD3, KGD4, TM9SF3, ACOT13, DYNLL2, PGM2L1, SLK, FLNA, USP34, DNM1L, INPP4A, PIEZO1, AP1S2, GOLGA5, FAHD2A, GNAO1, GNB1, PLXNB1, LRRC59, KANK3, ACSL3, NELFB, MAPK14, VDAC2, UCHL1, NPC2, PSMA3, GCC2, TNIK, PSAP, CHURC1, CAMK2G, PDLIM4, PIKFYVE, RALA, DECR1, USP47, FYCO1, NHERF2, KANK2, STX12, MYO5A, ERLIN2, RAPGEF6, PSMB7, ALDH18A1, EXOC6, FLRT2, EPN1, GOLIM4, TTN, GOLGA4, NSDHL, SLC4A7, TGFB2, DBN1, KTN1, TMEM165, GLS, POLR1F, CPD, KIF5B, MTFP1, SEC61A1, COPS7B, ARHGEF12, NRAS, SH3GL1, IQGAP1, LMAN1, SEC13, GMPPB, RAB3B, PSMD1, PSMA4, PSMA1, DLGAP4, TWF2, FTL, ATP5F1C, ASL, TALDO1, CTSA, GPI, PRKCSH, ARL1, TJP1, ATP5PF, PCBP1, IRF3, HSPA12B, ADI1, DYNC1I2, OPTN, LANCL1, TBK1, MLEC, MRPL21, CHMP7, RAI14, NSF, RABGEF1, TARS1, ERG28, FBN2, GORASP2, RAD23B, LMO7, EIF3J, ARMCX3, LZTFL1, VWA5A, ARL8B, VAPA, TLN1, MYADM, CTNND1, ACTN4, RAB18, LIG4, ACTR1B, CNTRL, DERL2, ADAM10, NT5C2, NBR1, RAB14, LAMB2, MRPL22, KIFBP, MDH1, TPD52L2, DCTN5, MAP1S, ANXA7, SCAF11, MRC2, GPATCH8, CNPY2, ALG1, GCN1, OAT, WASL, MAP4, SLC38A2, COG3, HGS, TOLLIP, RABAC1, PREP, PDCD6IP, LLGL1, HDAC7, GPS1, ACSL4, RAB27A, WASF2, WDR1, GOLPH3, SETD7, SBDS, MYH7B, MPRIP, TEAD1, SCYL1, GALK1, MYO6, DLD, TPM3, TBC1D2B, GNG7, XXYLT1, GNAI1, OXR1, HERC4, GNA11, HDAC3, COPS6, TM9SF4, SNAP23, PI4K2A, PTGFRN, AP3B1, CUL5, PIBF1, SCD, MEST, FLT1, ITGB5, UBE3C, CAMK4, PAK1, SMYD4, ALKBH4, COPB1, CERS6, GOLGB1, PPP1R18, COL6A1, RABGGTA, OSBPL10, CLTA, NRG2, HADHB, VPS28, LRSAM1, MAGED4, RAB9A, ARHGEF7, HTT, MACROD1, POTEI, YWHAE, FKBP7, TP53BP1, GNG12, FLRT3, CPNE3, CASP3, ABI1, IGF1R, ACAD9, PRKD2, POLR2M, PPP1R12A, MAP1A, ALDH2, SCFD2, CTNNA1, DLG5, FIS1, SYNM, PTPN1, QDPR, ACAD11, LPP, PLCB3, RPS24, PRKAR2A, AKT1, FAT1, PHLDB2, SPTLC2, ADPGK, ISYNA1, PRKAG1, GOLGA2, USP5, LSM2, PCDHB2, STOM, MICOS13, DNAJC13, GCSH, IFT122, VMA21, CRBN, TMEM97, USP28, ERO1A, USO1, TJP2, WASHC4, MAGED2, ANK2, LIMA1, TST, FILIP1L, GNB4, SNF8, ADCY6, GRIPAP1, FRMD4A, PSMD14, MESD, DNAJC16, ERGIC3, MPDU1, SDCBP, DNAJC17, GOSR1, MYO1D, RPN1, PLXND1, EPC2, TPBG, ARCN1, PSMD13

Column: 41419_2025_8063_MOESM6_ESM.xlsx-Proteome_BD_vs_Cont-Gene_1
Genes (589): RRP15, MRTO4, DHPS, MATR3, CHERP, PRDX6, NUDC, SMU1, LYAR, MORF4L1, POLR3C, GRSF1, ALYREF, ENO3, KDM1A, BLM, NT5DC2, PLCG1, EIF4G1, TBL3, BUB1, DARS2, ZNF687, KNOP1, HSPA8, NCAPD3, RFC5, DLGAP5, ZMYM4, SNX5, BRIX1, GPALPP1, MTA2, HNRNPU, NUCKS1, SMC3, PPP2R1B, C1orf35, SSRP1, NCAPD2, NUP50, ENO2, WTAP, NEFM, DDX51, LAS1L, SRSF1, XRCC6, RPL11, SRSF11, SMC6, MCM7, U2SURP, XPO5, ADAR, PLK1, SF3B4, SEH1L, USP10, UCK2, PSMG1, LARS1, ENO1, SAP18, PFDN2, COX6C, CAT, CNOT1, NIFK, IPO5, TOP2B, HMGB2, PIN1, ATXN10, ITGA9, NUDCD2, INCENP, SF3B5, CHAMP1, CADM1, PAPOLA, EPRS1, IARS1, RBM6, GFM1, NCBP1, CCT5, NDC80, HNRNPH1, PHACTR4, SMARCD1, FARSB, TCF12, CHD5, DDX54, SF3A1, DNAJC2, USP1, PAICS, SLIRP, MTREX, BAZ1A, RBM12, BRAT1, VRK1, FTSJ3, TCERG1, ECI1, RAN, CDC20, BCCIP, LBR, SLC25A24, HGH1, EIF3I, H2AC25, PPIL4, ACTL6A, BRD8, C1orf52, EMG1, PHF23, LRRC41, RPRD2, HNRNPD, UHRF1, FAU, PPP4R2, COA7, RACGAP1, YTHDF2, HDAC2, RANBP9, CDK16, EPB41L2, PARK7, IMP3, CBX3, TYMS, PAF1, SUPT16H, DNAJC9, G3BP1, LPCAT1, RPS6KA1, COX4I1, NTPCR, SNRPA, TYRO3, SPAG7, TRIM71, TMA16, U2AF2, DDX56, CHD1L, ELAC2, NENF, DDX3Y, PTBP2, INTS7, GTF3C3, SUPT4H1, SF1, ARHGAP28, NUCLEOLIN, RFC4, STK26, PHGDH, ADGRL2, PPIH, RANGAP1, SMC1A, RBM39, ZNF207, H2BC12, PPIA, CACYBP, PSPC1, SCRIB, RNPS1, SNRNP70, DDX39A, H2AZ1, NUP107, MRPL50, RPA2, NDC1, SRSF5, RANBP1, AGPS, TRMT2A, CPSF6, DPYSL2, GNL3L, PES1, EIF4B, TMSB15B, MRPS9, HNRNPR, FASTKD4, USP11, ATG3, TMEM201, DCPS, PTGES3, LUC7L2, UBE2I, UROD, PDCD4, FUS, TPR, TOP3A, YARS1, PCNP, ECHS1, SMNDC1, ACAA2, UCHL5, NAA50, EPB41L1, MPHOSPH6, UBQLN4, NUDT21, TSLIG3B, SMARCC2, HNMT, EBNA1BP2, ALDH9A1, NVL, HNRNPA2B1, MORF4L2, CLPX, GRWD1, EXOSC1, MSI1, ANP32B, NRDC, PDCD5, CLUH, OLA1, DDX27, NAP1L1, DDX3X, KIF22, HSDL1, RNF220, FIP1L1, SSBP1, DOHH, TTC4, TRIM33, SFPQ, XRCC5, RCC1L, ILKAP, DDX21, H2AC18, CHD4, GATD3, HSPE1, ANP32E, PACSIN3, BPHL, IARS2, IRF2BP2, CZIB, NOSIP, WDR3, KIF4A, SAFB2, GTF2I, L1TD1, RBM28, ZC3H4, RPLP1, TTI2, H2BC26, PEX19, HNRNPA1, TARS2, H3-3A, NFYC, YLPM1, TOMM34, DDX46, CRABP1, RNPEP, MCM2, CPT2, RCC1, DCTPP1, SPC25, MIX23, RPA1, KIF2C, MACROH2A2, SRSF7, WDHD1, PUM1, PMVK, PABPC1, GNAS, CYB5A, USP48, UTP11, ERCC6L, ANP32A, WBP11, MARCKSL1, PRPSAP1, PPM1G, SMCHD1, PCNA, DIDO1, UBA2, PWP2, HDGF, LIG1, JPT1, BTF3L4, EWSR1, LRRC40, GNPDA1, PYGL, MAGEA4, ZC3H11A, YEATS4, YTHDF3, PRDX1, CDK12, H3C15, DNAJC8, PPIF, SLC25A12, SNW1, XAB2, GINS3, SMYD3, SNRNP200, RBBP4, C1QBP, ECPAS, TRMT112, ALX3, CRYZ, IGF2BP3, GGPS1, POLR2D, SET, SNRPC, HNRNPL, CDCA8, HSPA14, DHX37, CFDP1, JPT2, DDX17, TBCD, CYB5R2, UFC1, LRRC47, TELO2, MEX3A, PBK, MDN1, MFAP1, RBMX, RCL1, MTCH2, SALL2, FANCI, DRG1, TOP1, RBM12B, NUP214, TCF3, NCAPH, HNRNPF, UPF3B, AFG2B, RBMXL1, SF3B1, DNAJA3, CTPS1, FUBP1, SNX27, AK2, RCOR2, LTN1, ARID1A, TUT4, WDR75, UBAP2L, HPDL, HPF1, EXOSC8, ARMC6, SMAD5, DDI2, GPSM1, FABP5, RPAP1, TRA2A, SMARCC1, ZNF326, GTF3C1, RCC2, SRSF4, SLTM, PRIM2, PNO1, OSBPL9, HAT1, HADH, PABPC4, SKP1, CBX1, CYC1, DUSP23, PABPN1, SRGAP2, FXR1, DHX9, NOL11, VCAM1, RBM8A, CEBPZ, SLC25A5, U2AF1, HSPBP1, AHCTF1, USP39, RPS19, CDC42EP4, HPRT1, METTL1, THRAP3, NSD2, SERPINB9, SUGT1, MBD3, DDX5, DNMT3A, ANKLE2, ESF1, TNPO3, DUT, CDC73, EXOSC10, SOAT1, DDX20, RPP30, DAXX, MTA1, TOX4, MKI67, BOP1, HNRNPH2, IPO9, POGZ, ACADM, NOL9, RBBP7, PDCD11, FH, RPSA, PSMC3IP, CIZ1, PCM1, DNAJC7, DHX30, EZR, SFSWAP, FBXO22, RBPMS2, PIR, PRPF3, PRCC, DAP3, AAAS, HNRNPDL, STMN1, YRDC, GPX1, SNX2, GINS2, HNRNPA3, SF3B6, RPS10, KRR1, BTF3, CSNK2A1, KPNB1, TMEM119, PPP1CC, DDX24, BAZ1B, ZNF281, SRP14, RBM34, PSIP1, DCP1B, HDAC1, RPS17, TFAP2A, EIF5A, NUP155, EI24, LGALSL, DDX39B, CPSF2, DDX50, UBA1, SRM, ATPAF1, SYF2, DCAF7, PIN4, BZW2, MTHFD1, ELAVL1, FDXR, CCT6A, MSH2, FRG1, CBX2, CDK11B, PTPN13, SMARCE1, RPL10, HAUS5, TAF15, RRP1B, CSNK2B, LRRC57, IMPA2, GLMN, TRIR, ZC3H15, DIAPH1, SETD1A, PUF60, SMC4, COX5A, SF3A3, UTP15, NME1, PRDX3, GNL3, GAPDH, H2AC21, TMX1, SHC1, MRPL49, HNRNPA0, MRPS23, SUPT6H, CCDC86, HSPA9, ABT1, POU2F1, SLC25A13, LIG3, RFC3, PITHD1, GPC4, NAT10, CDC123, HNRNPAB, LSM14B, TOE1, CSDE1, SMARCA1, ME2, ACACA, DDX18, FKBP5, SETD2, XRN2, ALX4, RRM2, PIK3R3, SERBP1, RPA3, ZMYND8, UBXN7, KDM3B, MEAF6, PRPS2

Column: 41419_2025_8063_MOESM6_ESM.xlsx-Proteome_BD_vs_Cont-Intercatome_Matches
Genes (179): INTS8, RBM28, EIF3J, LZTS2, PRRC2A, HBB, HPS5, U2SURP, PDS5A, AVEN, MYEF2, DHX29, INTS5, DYRK1A, CPSF1, VPS18, INTS10, ATM, SIPA1L1, G3BP1, PAN3, LARP1, LSM14B, TRRAP, MED16, DEPDC5, IFT140, ARHGEF7, MED23, EIF4G3, MSH6, DHX30, TBL3, WDR3, SMC5, NAT10, HERC2, EIF3H, FRYL, EXOSC5, SF3B1, WDR35, RNF213, SMU1, THRAP3, MYL12A, WDR59, MYCBP2, AKAP9, EXOSC9, KIF14, SMARCAL1, TSC1, RPS29, ATXN2L, PAF1, WDR24, RICTOR, EIF4A2, BRIX1, INTS2, PAN2, EXOSC10, DHX16, FAM120C, UBAP2L, INTS7, NXF1, EXOSC2, PDLIM7, SRSF2, U2AF2, ZNF598, RIOX1, HSPA14, RALGAPB, EXOSC6, TLK2, WDR36, SRSF5, NCAPD3, KIF7, RPA3, SKIC3, ASCC3, TSR1, CAPRIN1, PSPC1, AGO2, POLR2A, TJP1, YTHDC2, ASCC2, DHX57, EIF4E2, TDRD3, PRKRA, LOC102724594, NUDT21, RBM20, DRG1, PRKACA, MRE11, AFG2A, FXR1, RPA2, ADAR, USP39, RADIL, TOP3B, SMCHD1, MCM6, CDK5RAP2, TRIP4, WDR5, DARS2, PDE3A, SIPA1L3, SART1, ASCC1, RAD50, LRCH2, AKAP13, ATXN2, CELF1, INTS3, SF3A1, NOP16, NF1, TTC21B, ARFGEF2, SNRNP40, SUPT5H, AUTS2, NIP7, EXOSC1, RPAP3, WDR48, RBM26, UTP18, HP1BP3, DDX23, INTS13, ATN1, EIF3M, CCDC85C, BCLAF1, GTPBP4, NME7, RPL22L1, USP10, NUFIP2, LRCH3, LEO1, IRS2, PES1, INTS6, MAPRE2, MYBBP1A, SRSF1, DOCK6, SBF1, CAMSAP3, ARNT2, TEX10, SACS, FMR1, SMG6, GTPBP1, DECR1, NHSL2, DCAF1, PRKAR2B, SNX3, ZNF609, NOP2, ANK2, CDC73, TP53BP2

Column: 41419_2025_8063_MOESM6_ESM.xlsx-Proteome_BD_Baf_vs_Cont_Baf-Gene
Genes (146): DBN1, PPM1F, NDRG3, USP47, HNRNPUL2, CKAP5, VPS29, DOCK1, PIP4K2B, FLOT2, KANK2, GSPT1, ESYT1, RALB, IRGQ, CRK, CPNE3, TXN, MCTS1, ATP2B1, ACLY, MBOAT7, ACO2, TXNRD1, DNAJC13, HIP1R, ABCF3, SLC38A2, FREM2, FAHD2A, NAPA, TANC1, CYFIP1, KIFBP, MSI2, C12orf57, SMYD4, TBL2, PLCB3, FLII, POR, VDAC2, PTRH2, MMUT, TRA2A, ROCK2, ELMO2, HARS1, PAIP1, DPP3, PTPN1, DECR1, STK3, IDH2, CCDC47, DIABLO, ADD1, FDFT1, FOXP1, ARHGEF1, TRIM5, HK1, ZNF618, VWA5A, ETHE1, FHOD1, SH3BP4, MEST, PREP, TARS1, HADHA, TMEM109, PSME1, PTPN23, EIF5, BZW1, DLST, NHLRC2, LANCL1, VDAC1, NPEPPS, ATP13A1, PEPD, MAGED2, PSMD12, AP3B1, TSLIG3A, HADHB, SH3PXD2B, PGM2, RALA, PSMD5, RAB14, MOGS, MICOS13, CCDC50, GCN1, SLC25A1, RAB7A, CS, EEF2, CTNNA2, TLN2, POLR2M, HACL2, HACD3, FSCN1, TALDO1, PALM2AKAP2, TBL1XR1, FAM3C, SPTAN1, AP1G1, SIRPA, CUTA, SCD, GPI, AP1B1, GOLGA7, GSS, ALDH18A1, AIP, GDI2, VPS37B, DLD, IDE, UNC45A, ADD3, FNTA, FAM120A, ARPC5L, BCAT1, SLC25A3, DCTN1, ASNS, TJP1, CYP51A1, IFITM1, FTL, SPTBN1, RALY, FLOT1, EIF3M, QKI, ACTR1B, ELOC

Column: 41419_2025_8063_MOESM6_ESM.xlsx-Proteome_BD_Baf_vs_Cont_Baf-Gene_1
Genes (237): ENO1, HNRNPR, DHX15, SNX2, H2AC21, UCHL5, EFNB1, FUBP1, FTO, U2SURP, NOL9, CSNK2B, SRM, TCF20, TOE1, LSG1, DKC1, RNASEH2A, PEX19, IGF2BP3, TMSB15B, ARID1A, IPO5, DHCR24, SF3A3, HSPA8, LRBA, STMN1, LARP1, ECHS1, SF3B4, ZC3H11A, CRYZ, FIP1L1, MRTO4, THRAP3, TUT4, PRPF3, FAF1, NUDC, RBM6, NUDT21, GNL2, PYGL, GPX1, DUSP12, IRF2BP2, SYAP1, GTF2B, DPF2, IDH1, SF3A1, ZMYM4, CTDSPL2, DDX42, ITPA, SCRIB, UBAP2L, NUCKS1, METTL13, RPRD2, SNRNP70, CPT2, ALDH3A2, ELOA, ANP32E, PFDN2, GNG5, H2AZ1, PHACTR4, GATAD2B, MTA2, HMGA2, DNAJC8, SPIN1, USP24, MACROH2A2, TAF15, GFPT2, APOO, SMARCE1, ACOT7, MSTO1, STIP1, LUC7L, YARS1, PRDX1, U2AF2, PAFAH1B3, GAR1, HNRNPU, UBA1, SRSF11, RNPEP, NAXE, SMAD5, EBNA1BP2, MACF1, USP48, ACAA2, LRRC40, FXR1, NRDC, MARCKSL1, AHCYL1, ENO2, LBR, DUSP23, PRDX6, GLRX3, PABPC4, TPR, EPRS1, PUM1, SF3B2, PRRC2C, EZR, RNPS1, GCFC2, CSNK2A1, DDX17, TTC4, ECI1, PARK7, SIN3A, ENO3, THYN1, CZIB, HDGF, NDC1, ADAR, DDX56, MAGOHB, RCC1, TFIP11, SNX5, RPS10, SRGAP2, TFRC, PPIL4, KHDRBS1, SSB, PITHD1, LSM4, XAB2, NCAPD3, RBM8A, RPS25, MAGEA4, ALDH9A1, IPO9, RPS6KA1, XPO1, DDA1, UFC1, HNRNPL, C1orf35, LRRC41, AARS2, TCERG1, CYB5R2, YTHDF2, IARS1, SRSF4, SEPHS1, RBBP4, LYPLA2, CHTOP, IARS2, SOAT1, CBX3, SNRPC, ENSA, PRDX3, VCAM1, ERH, PPIH, POLR3C, UBE2R2, CEP131, L1TD1, PMVK, PPP1R8, PDCD4, KDM3B, GOLPH3L, AK2, PGAM5, VPS11, CTPS1, SRRT, HNRNPD, USP11, KPNB1, SUGP2, NDUFAF3, KDM1A, ZRANB2, PHPT1, SERBP1, ATP1B3, POGZ, NTPCR, BROX, TRIM33, NEFM, TATDN1, SMC2, CDK11B, DDX24, SRRM1, PHGDH, NDUFA5, CHAMP1, ACBD6, MTRR, HS2ST1, DDI2, PCNP, SMU1, KIF23, SERPINB9, ACADM, THOP1, SPC24, SMNDC1, PRCC, MYCBP, HDAC1, DRAP1, CCT3, CCDC124, DNAJC7, KNTC1, FKBP5, EWSR1, RRP15

Column: 41419_2025_8063_MOESM6_ESM.xlsx-Transcriptome_BD_vs_Cont-gene_id
Genes (590): WWTR1, EXTL3, ARHGEF28, MGARP, SPEG, KLC4, PERP, CTNNBIP1, FHOD3, HMG20B, RHBDF1, LSAMP, C2orf92, WASHC2C, TBC1D22A, LMBR1L, AP1M2, C1D, DNM1, ITGB4, AP1S3, ECT2, C1S, ARMC10, GDAP1, AXIN1, CDKN1A, DNLZ, PTGS1, AGPS, MIA, ID2, PRICKLE1, EXD2, TRAF3IP2, GSTM1, THOP1, CLEC2B, SKP2, C11orf65, LRRC36, SCFD2, SUCO, RASSF8, ZFHX3, COMT, RORA, PIGN, PEX11G, ANKRD17, GALNT6, PENK, NFE2L3, WASF1, PPIP5K1, IKBKB, PROS1, PAX8, SESN1, DENND2A, SOX15, SLC20A1, KRT19, C1QTNF1, PEG10, COL9A3, SEMA6B, TWF1, ZNF880, HRAS, CST4, GAS6, CAMKMT, PPIL3, MTFR1L, GNAI1, CPT2, IL33, APOL3, CASP3, ARFGEF1, LTN1, TEPSIN, ACY1, CDKN1C, COTL1, EXOSC5, UBR3, MECR, ZNF189, STIL, TTC39C, PPP1R16A, ABCC9, MAPK11, ACSF2, HEXD, CEP97, HPS5, GDF5, OLR1, FBLN1, APTX, ARHGAP19, RUNX2, TIAM1, DNAAF2, TTL, FUT8, IVD, RRAGB, TMTC1, MGAT1, ZFAT, CERT1, CFAP57, AK5, FBXW4, PIGG, SETDB2, TIPARP, F3, LRP6, PRNP, HIPK1, NHSL2, RIOK3, ITGA7, TNFRSF11B, CYB561, CAPG, CHRNA1, PLCD3, STX17, LAMB3, CACTIN, AP2B1, TCF12, HECTD1, FOSB, KRTAP1-5, GAK, C1orf50, IL13RA2, TBC1D20, KDM2B, EBPL, MED1, CC2D1B, UBE3B, ITGA10, CARD10, EDEM3, PALB2, JUP, LPIN1, SMOX, IGHMBP2, SIPA1, SPIRE1, DNM2, MIB2, TTC19, GDF15, TRMT2A, HTR7, IFT54, PTGS2, SNPH, NABP1, SEPTIN1, GRINA, GLRX, TP53, GTPBP2, PITPNM1, ALKBH6, WIPI2, GSTM2, C5orf46, TMT1A, DNMBP, ITPRID2, SOCS2, NSMF, DUSP4, BIRC3, SUGCT, ACSBG1, KLHL21, HTT, MAB21L2, AUTS2, COG4, STX3, DPF3, SLC4A1AP, PRDM8, CHRD, CST1, SLC25A29, SEMA3B, APOD, MAP4K4, PIKFYVE, SCAP, PDP1, FANCD2, MAFF, HOMER3, THSD4, ZDHHC1, ZNF587, SGCA, AGO1, USO1, CPT1A, FBXW11, RNF135, KCND1, ZSCAN5A, DIAPH2, AOX1, SBF2, SLC7A14, CTF1, PLEKHG5, STAU2, FURIN, NENF, VEPH1, GAMT, ZNF37A, HMG20A, CHCHD2, CD47, FOXJ3, KHK, TNPO2, D2HGDH, SMAP2, PTCH1, PLCB4, SFRP1, CRABP1, SIX2, GATA2, FAM3A, NRIP1, CHPF2, FAM161A, NUDT7, TRRAP, PTPRM, TGFBR2, PTCHD4, ATP6V0E2, ZNF74, PLA2R1, RILPL2, STN1, IFIT2, DPY19L1, CCK, PDK3, NUP58, RDH13, FBXL2, EDA2R, UBE3A, KIAA1217, ITPK1, PRKD2, ESRRA, SLC1A3, SRCAP, CARS2, NCDN, TMEM150A, TSLP, CLU, PRX, SLCO3A1, FMN2, BDKRB2, FAH, MAGEH1, VMO1, LRRC23, PTPRK, ZMAT3, UPF1, VPS13C, MEIS3, DAGLB, ZNF586, SIPA1L2, ZFX, MARK1, NCOR1, VCF2, MCRIP2, NOL8, SMARCA2, PSG4, ZDHHC14, CCDC149, PHLDA1, COXFA4L3, ANKRD29, MAOA, HAGHL, ZNF500, AFG3L2, PSG5, DAP, MGP, PARP6, CLDN11, SEC14L2, MYO5B, AHR, TGM2, RND3, CCDC106, UBE4A, SFRP2, MMP24OS, PHF14, PDE10A, SYNM, ROPN1, PKP2, TSPAN14, CNIH3, INTS10, PRR4, CLVS1, CHLSN, SLC12A5, PDLIM4, LRRC58, DST, TBCK, CLMN, PWWP3A, HAGH, SYTL2, TANGO2, ZNF227, DNAJC5, UNC13B, AFF3, LSM4, PIK3R3, LTBP3, ATG9A, RANBP2, TMEM158, HECTD4, DHX30, RIN2, AKAP9, CENPF, VSNL1, BAZ2B, WLS, RAD51AP1, NSUN5, NPTX1, ARSL, ZNF281, IGFBP5, DIRAS3, ARHGAP21, RAP1GAP2, SULT1A1, DEPDC5, CHN1, NBPF20, MRPL12, TRIM28, TAF1, PLXNB3, SAMD4B, LAT, TSPAN11, ST6GAL1, NOL3, PRCD, TAPBPL, PPL, SNURF, FRYL, ATP13A3, MME, CACNB1, PPP4R2, TGFBR3, PTEN, PAMR1, AATF, IGFBP3, OR10G3, RBL1, PRICKLE2, KCNAB2, BOC, MMP1, KLHL5, PROM1, RGS20, COL4A6, TYMP, RBM25, DONSON, PSD4, SAA1, CLK2, CEP104, DSTYK, ZNF33A, RHBDL1, ZNF559, ETV1, POSTN, PIGO, TSEN54, DIO2, PPP3CA, SAXO2, HHEX, MGMT, GCLM, RMP64, KCNMA1, ARHGAP11A, MAP1LC3C, ENPP2, FAM8A1, RAD54L, SETX, CPVL, PLAU, MAP3K7CL, WNT5A, EFEMP1, TEX2, CLGN, PSMD5, ACO2, ADGRG1, MTCL1, DVL1, YPEL5, RAP2A, TRIM7, SMAD3, TOX2, SYNPO2, TEAD2, HMGA1, ARRB2, AASDH, CACNA2D4, CTNNAL1, FPGS, VAMP1, USP19, FMR1, POLM, CABIN1, RAPGEF2, CPEB2, RBPJ, ZNRF1, NTSR1, KRT8, CMBL, GREM2, SPRED3, TMEM164, KANSL3, SAT1, TUBGCP2, BBC3, ATP6V1G3, PDGFC, CERS4, KMT2B, SLC12A9, TNFRSF21, IGFBP6, ZNF561, ZNF385D, SAMHD1, CCDC178, ZNF180, ZNF608, RGS12, TENM4, SFXN2, ADSS1, TJAP1, STC1, CREM, TOM1, DENND3, OSBPL6, TEX29, SLC26A11, DOCK7, MCCC1, DCAF4, ZFYVE19, SPG7, MSH2, MUC1, TANC1, PRR7, SLC16A2, CCDC13, EVI5L, FAM120A, FOXM1, DBNDD1, ZNF582, PLPP2, LRRC51, KIF13B, QTRT2, SMG7, HLA-A, MIPOL1, LRBA, SECISBP2L, CDK14, EGF, CCDC9B, MDN1, RSRC1, ATF7IP2, NDRG2, GMPR, ATXN2, HOXB3, MTMR4, GRAPL, FDXR, APOO, DGAT1, CASK, FCHO1, CYP2J2, CAPN15, MSX2, MKNK2, UHRF1, SGSH, PAXIP1, GPBP1L1, GBP2, CAMK2D, PARP3, CCDC33, ARHGEF12, SPRY2, SLC2A3, FLT3LG, LPXN, MILR1, ATP6V0A1, TAF2, ATP6V1A, NOTCH2NLA, ZMYM1, CCNJL, CD44, KCTD3, TJP2, LRRC49, CLTB, KDM4B, RO60, TCEAL7, F2RL1, C1R, POC1B, SLC35B3, KIZ
